Paper: PMC11383596
Source: Rummagene, which extracts columns of genes from supplementary tables. Genes are given as human symbols even where the study used another organism, and not in the table's order.

Column: jciinsight-9-175416-s089.pdf-1-Gene
Genes (5): CCNF FOXM1 GAPDH PCNA PLK1
